Gene lists read by software from the paper's tables and supplementary files (Rummagene). Names were converted to human gene symbols, whatever the organism studied; row order is not kept.

Genes (7): TLR5, TLR3, TLR9, TLR7, TLR8, TLR4, TLR2
Column: fimmu-11-583513.nxml--TLR; fimmu-11-583513.nxml--Involved_TLRs
Caption: **Table 2**  Toll like receptors in rheumatic diseasesTLR2TLR3TLR4TLR5TLR7TLR8TLR9

Paper: PMC7674197
